Paper: PMC4227561
Source: Rummagene, which extracts columns of genes from supplementary tables. Genes are given as human symbols even where the study used another organism, and not in the table's order.

Column: pr500329w.nxml--Unnamed_1
Caption: illustrating the overlap between molecular transport (Table 4) and cell death and survival (Table **6**)  Proteins Associated with Cell Death and Survival in Prion-Infected Mice with the Amyloid Disease PhenotypegenePRNPVIMSPI2C1QACLUAPOEFGF1A2MGFAPFLNASND1G6PDTFLAMB2CTSDRPS19CYB5R3GLUD1UCHL1HSD17B10SOD2THY1BASP1CIRBPGRB2C1QBPCDC42ANXA2GSNCACNA2DMYO6LRP1SLC25A4SNAP25VDAC1VSNL1PRDX2PPR3R1STX1ACFL1CDK5DNAJC5
Genes (40): A2M ANXA2 APOE BASP1 C1QA C1QBP CACNA2D2 CDC42 CDK5 CFL1 CIRBP CLU CTSD CYB5R3 DNAJC5 FGF1 FLNA G6PD GFAP GLUD1 GRB2 GSN HSD17B10 LAMB2 LRP1 MYO6 PRDX2 PRNP RPS19 SLC25A4 SNAP25 SND1 SOD2 STX1A TF THY1 UCHL1 VDAC1 VIM VSNL1

Column: pr500329w.pdf-4-gene
Genes (17): A2M AHSG C1QA C1QB C1QC CFL1 DHRS1 DIRAS2 DSTN GFAP GLUD1 NFU1 PRNP SLC6A17 UCHL1 VIM VSNL1
